Paper: PMC9537621
Gene lists read by software from the paper's tables and supplementary files (Rummagene). Names were converted to human gene symbols, whatever the organism studied; row order is not kept.

Column: 5945828.f2.doc-0-node1
Caption: Table S2: Protein-protein interaction analysis results using the STRING database  Click here for additional data file
Genes (23): LCN2 COL9A1 NUCB1 NRCAM PTPRZ1 AZGP1 APOM GNS CHL1 C8A PLG BTD PLXDC2 F10 CDH2 NCAM1 C3 COL6A2 COL6A1 SEMA3A FUCA2 APOH PSAP

Column: 5945828.f2.doc-0-node2
Caption: Table S2: Protein-protein interaction analysis results using the STRING database  Click here for additional data file
Genes (27): LCN2 NECTIN1 PLG CHL1 PSAP AZGP1 COL6A2 APOM F10 SEMA3A COL9A1 SERPINC1 PTPRZ1 SIAE SDF4 THBS4 GNS C3 UBA1 C8A NCAM1 VCAN SEZ6 RBP4 NRCAM CST6 TPP1

Column: 5945828.f3.doc-0-Upstream_Regulator
Caption: Table S3: Statistically significant upstream regulators from IPA  Click here for additional data file
Genes (135): XRCC5 EHMT1 NRDE2 PTAFR FASN ST6GAL1 GALNT3 AR OPRM1 HNRNPA2B1 RLIM THBS4 BAALC BCAN ZNF239 FLCN SENP7 GALNT6 CD46 GABARAPL2 FGF1 NR1H3 MUC4 POMGNT1 ENO1 EZR EZH2 STX3 MIA NET1 MSX2 CLCA2 CAPN3 CASP9 PTN BPIFB1 BMP7 DEF6 NEUROD1 TFE3 TENM1 MZF1 MGAT3 PROX1 RPS4Y1 MGAT1 MAD2L2 CCN4 CPXM1 PAK4 IL1B ICAM1 CDH3 PGRMC1 PDC MIEF2 IRF6 NOCT WDR5 PPARA TNFAIP6 SOX4 DEPTOR GGCT S100A10 WWC1 SPZ1 GALNT4 NR0B2 CTNNB1 USP1 PTPN6 FOXC2 HMMR EOGT DNAJB6 LRP1 DDX17 PPP3CA SSTR2 CUL7 TGFB2 TRMT13 SPDEF PCGF2 SKP2 POU5F1 RGCC TWIST1 GJA1 WBP11 DDR1 NR1H2 C3AR1 WNT7A ETV4 MFAP2 FZD8 PTPN23 CDH1 BRD7 SIM2 KDM4B PTTG1 TXNRD1 DDB2 EHD1 PTP4A3 ARHGAP4 USP2 CHI3L1 GABARAP CTNND1 LIMA1 TFEB GABARAPL1 CASP2 H3C14 HNF1A CEMIP MAPK7 KDM6B CALR NFKBIZ FER HDAC1 IL6 APOC1 DLGAP1 PTPRR BIN1 ST6GALNAC1 PTBP3 ETV5 KRT17

Column: OMCL2022-5945828.nxml--Proteins
Caption: As shown in **Table 5**  Tox functional categories involving renal and urological system abnormalities for differentially expressed proteinsC3,F10,SERPINC1,LCN2C3,F10,SERPINC1LCN2C3RBP4
Genes (9): APOH PSAP C3 PLG GNS NCAM1 NUCB1 CDH2 RBP4
